Paper: PMC9640723 (part 3 of 9)
Gene lists read by software from the paper's tables and supplementary files (Rummagene). Names were converted to human gene symbols, whatever the organism studied; row order is not kept.

Column: 41467_2022_34523_MOESM11_ESM.xlsx-Recurrence_amp_genes_conf_90-4p11; 41467_2022_34523_MOESM11_ESM.xlsx-Ovary_amp_genes_conf_90-4p11
Caption: by tumor type (Fig. 2c, d; Supplementary Figs. 4f, g and 5a–d; Supplementary Data **9**)  Dataset 9
Genes (20): TEC, GABRG1, CORIN, CNGA1, COX7B2, SLAIN2, FRYL, NFXL1, ATP10D, GABRB1, OCIAD2, GABRA2, NIPAL1, SLC10A4, CWH43, GABRA4, ZAR1, TXK, OCIAD1, COMMD8

Column: 41467_2022_34523_MOESM11_ESM.xlsx-Recurrence_amp_genes_conf_90-1q21_2; 41467_2022_34523_MOESM11_ESM.xlsx-Ovary_amp_genes_conf_90-1q21_2
Caption: by tumor type (Fig. 2c, d; Supplementary Figs. 4f, g and 5a–d; Supplementary Data **9**)  Dataset 9
Genes (11): PPIAL4D, GJA8, NBPF11, PPIAL4F, NBPF14, GJA5, GPHRB, PPIAL4E, PPIAL4A, ACP6, NBPF15

Column: 41467_2022_34523_MOESM11_ESM.xlsx-Recurrence_amp_genes_conf_90-12q12; 41467_2022_34523_MOESM11_ESM.xlsx-Recurrence_del_genes_conf_90-12q12; 41467_2022_34523_MOESM11_ESM.xlsx-Ovary_del_genes_conf_90-12q12
Caption: by tumor type (Fig. 2c, d; Supplementary Figs. 4f, g and 5a–d; Supplementary Data **9**)  Dataset 9
Genes (9): ALG10B, SLC2A13, ALG10, REDIC1, SYT10, ABCD2, CPNE8, LRRK2, KIF21A

Column: 41467_2022_34523_MOESM11_ESM.xlsx-Recurrence_amp_genes_conf_90-17q11_2
Caption: by tumor type (Fig. 2c, d; Supplementary Figs. 4f, g and 5a–d; Supplementary Data **9**)  Dataset 9
Genes (17): CPD, NSRP1, BLMH, GOSR1, CRLF3, TMIGD1, ADAP2, EVI2A, OMG, EVI2B, TEFM, ATAD5, SLC6A4, NF1, EFCAB5, RNF135, RAB11FIP4

Column: 41467_2022_34523_MOESM11_ESM.xlsx-Recurrence_amp_genes_conf_90-18p11_21
Caption: by tumor type (Fig. 2c, d; Supplementary Figs. 4f, g and 5a–d; Supplementary Data **9**)  Dataset 9
Genes (8): ZNF519, RNMT, POTEC, MC2R, MC5R, MIMS1, LDLRAD4, CEP192

Column: 41467_2022_34523_MOESM11_ESM.xlsx-Recurrence_amp_genes_conf_90-1p36_21
Caption: by tumor type (Fig. 2c, d; Supplementary Figs. 4f, g and 5a–d; Supplementary Data **9**)  Dataset 9
Genes (19): PRAMEF4, PRAMEF2, PRAMEF15, PDPN, HNRNPCL1, PRAMEF19, PRAMEF18, PRAMEF17, LRRC38, PRAMEF22, PRAMEF20, PRAMEF8, PRAMEF5, PRAMEF7, PRAMEF9, PRAMEF6, PRAMEF10, PRAMEF14, PRAMEF13

Column: 41467_2022_34523_MOESM11_ESM.xlsx-Recurrence_amp_genes_conf_90-22q11_21_1; 41467_2022_34523_MOESM11_ESM.xlsx-Breast_amp_genes_conf_90-22q11_21_1
Caption: by tumor type (Fig. 2c, d; Supplementary Figs. 4f, g and 5a–d; Supplementary Data **9**)  Dataset 9
Genes (8): DCAF5, HIC2, RIMBP3C, YDJC, CCDC116, UBE2L3, RIMBP3B, TMEM191C

Column: 41467_2022_34523_MOESM11_ESM.xlsx-Recurrence_amp_genes_conf_90-1q21_1_1
Caption: by tumor type (Fig. 2c, d; Supplementary Figs. 4f, g and 5a–d; Supplementary Data **9**)  Dataset 9
Genes (6): CD160, GPHRB, RNF115, NBPF11, PDZK1, GPHRA

Column: 41467_2022_34523_MOESM11_ESM.xlsx-Recurrence_amp_genes_conf_90-6p22_3
Caption: by tumor type (Fig. 2c, d; Supplementary Figs. 4f, g and 5a–d; Supplementary Data **9**)  Dataset 9
Genes (50): PRL, RNF182, NUP153, DEK, KDM1B, TPMT, MAK, FAM8A1, MYLIP, RANBP9, SYCP2L, E2F3, DTNBP1, GCNT2, SIRT5, HDGFL1, GMPR, TFAP2A, TMEM14B, ADTRP, MBOAT1, CD83, KIF13A, ID4, TBC1D7, ATXN1, CAP2, RBM24, EDN1, ERVFRD-1, JARID2, NRSN1, MCUR1, HIVEP1, CDKAL1, SMIM13, ELOVL2, NOL7, RNF144B, PAK1IP1, SOX4, C6orf52, DCDC2, GCM2, NEDD9, TMEM170B, TMEM14C, PHACTR1, GFOD1, NHLRC1

Column: 41467_2022_34523_MOESM11_ESM.xlsx-Recurrence_amp_genes_conf_90-13q14_2; 41467_2022_34523_MOESM11_ESM.xlsx-Breast_amp_genes_conf_90-13q14_2
Caption: by tumor type (Fig. 2c, d; Supplementary Figs. 4f, g and 5a–d; Supplementary Data **9**)  Dataset 9
Genes (7): LPAR6, ITM2B, FNDC3A, CYSLTR2, RB1, MED4, RCBTB2

Column: 41467_2022_34523_MOESM11_ESM.xlsx-Recurrence_amp_genes_conf_90-12q14_2
Caption: by tumor type (Fig. 2c, d; Supplementary Figs. 4f, g and 5a–d; Supplementary Data **9**)  Dataset 9
Genes (7): GNS, RASSF3, LEMD3, TBC1D30, XPOT, WIF1, TBK1

Column: 41467_2022_34523_MOESM11_ESM.xlsx-Recurrence_amp_genes_conf_90-2q24_2
Caption: by tumor type (Fig. 2c, d; Supplementary Figs. 4f, g and 5a–d; Supplementary Data **9**)  Dataset 9
Genes (90): NOSTRIN, TANK, KLHL23, DHRS9, GALNT3, ERMN, XIRP2, CYTIP, CD302, GALNT5, GRB14, DCAF17, KLHL41, LY75, CSRNP3, SCN7A, SLC38A11, BBS5, TANC1, CHN1, OLA1, SP3, CDCA7, DPP4, GORASP2, SCN1A, SCRN3, PHOSPHO2-KLHL23, CHRNA1, SCN9A, SP5, PPIG, WIPF1, SLC4A10, SP9, B3GALT1, ITGB6, SPC25, LY75-CD302, STK39, DLX1, FASTKD1, PHOSPHO2, G6PC2, METTL8, PLA2R1, CERS6, PDK1, GPD2, GCA, SCN3A, SLC25A12, TLK1, HAT1, CCDC148, UBR3, CYBRD1, CFAP210, PKP4, TBR1, KCNH7, TTC21B, BAZ2B, SCN2A, IFIH1, ITGA6, ABCB11, LRP2, DAPL1, WDSUB1, METTL5, RBMS1, GPR155, SSB, COBLL1, DLX2, METAP1D, CIRSR, UPP2, MAP3K20, PSMD14, FAP, GCG, RAPGEF4, ACVR1C, FIGN, MYO3B, ACVR1, GAD1, DYNC1I2

Column: 41467_2022_34523_MOESM11_ESM.xlsx-Recurrence_amp_genes_conf_90-1q42_2
Caption: by tumor type (Fig. 2c, d; Supplementary Figs. 4f, g and 5a–d; Supplementary Data **9**)  Dataset 9
Genes (332): ZNF496, AGT, TATDN3, KCNH1, LYST, RGS7, OR2T8, PIK3C2B, OR2L8, MRPL55, WNT9A, ZBED6, VN1R5, GOLT1A, OR2AK2, FMOD, PCNX2, ELK4, SLC26A9, IGFN1, CSRP1, KISS1, OR2L13, WNT3A, SRGAP2, TAF5L, PKP1, RABIF, SLC30A1, KCTD3, TGFB2, C1orf116, TRIM11, CHIT1, TRIM58, CCDC185, ACTA1, PFKFB2, GNG4, PPP2R5A, EXOC8, H3-3A, PM20D1, UTP25, FMN2, LAD1, CAPN9, SPATA17, TNNT2, FCMR, URB2, WDR26, USH2A, DTL, DRC8, ZC3H11A, DYRK3, ACTN2, DNAH14, DISP1, SNRPE, RHOU, OR2C3, ZNF124, NAV1, EDARADD, MTR, SPATA45, LPGAT1, OR11L1, OR2G3, EXO1, LYPLAL1, SLC41A1, RCOR3, C1orf115, DISC1, TIMM17A, GPR37L1, PACC1, CR2, SHISA4, HHIPL2, OR14A16, FAM177B, SOX13, COX20, OR2M7, PLEKHA6, PTPN7, EGLN1, IARS2, ZNF695, LEFTY2, COG2, RAB29, CDK18, IKBKE, AIDA, IRF2BP2, PARP1, SLC30A10, CHI3L1, WDR64, MDM4, TMEM63A, TRAF5, PPP1R15B, ADSS2, PTPN14, H2BC26, HEATR1, IRF6, AVPR1B, STUM, KIF21B, CAPN8, TRIM67, PHLDA3, NENF, SUSD4, NUP133, DSTYK, TTC13, LGALS8, FH, C4BPB, EIF2D, LAMB3, ZNF678, GARIN4, PPFIA4, SRP9, SDE2, IL20, RPS6KC1, NVL, MYBPH, ESRRG, ETNK2, FBXO28, ARL8A, TMEM9, SDCCAG8, OR2M4, DEGS1, ZNF669, PROX1, RASSF5, H2AC25, TARBP1, ATF3, CD46, TNNI1, CACNA1S, OR2L3, CTSE, KIF26B, RNPEP, ADORA1, ANGEL2, GGPS1, DUSP10, RHEX, ZNF670, TMCC2, ENAH, SYT14, PSEN2, AKT3, CAMK1G, RUMY1, H3-4, ACBD3, TBCE, HSD11B1, CD34, C1orf198, SYT2, C4BPA, SPRTN, EPRS1, RAB3GAP2, NID1, TFB2M, UBE2T, CNIH3, CNTN2, LIN9, NFASC, MAP10, CNST, ZBTB18, CNIH4, KLHL12, HLX, SLC35F3, KCNK2, CD55, VASH2, GJC2, MIA3, MAPKAPK2, GREM2, SLC60A1, SMYD3, RYR2, PRSS38, SPMIP3, LBR, OR1C1, LRRN2, OR2M5, CYB5R1, CENPF, YOD1, CATSPERE, OR2T12, OBSCN, TMEM81, LMOD1, MYOG, PGBD5, BTG2, SCCPDH, OR2M2, LGR6, OR2B11, CHML, INAVA, IL10, B3GALNT2, ARF1, TRIM17, SNAP47, NLRP3, FCAMR, MARK1, BROX, RBBP5, RRP15, ADIPOR1, KLHDC8A, RNF187, COA6, CR1, KCNK1, TAF1A, TP53BP2, CDC42BPA, RAB4A, KMO, PLXNA2, TOMM20, ELF3, TLR5, IL19, ABCB10, G0S2, NTPCR, SERTAD4, TSNAX, LEFTY1, KDM5B, OR14C36, BATF3, OR6F1, HNRNPU, PYCR2, JMJD4, ATP2B4, GCSAML, NUCKS1, LAX1, OR2L2, BPNT1, GNPAT, NSL1, RBM34, OPTC, ARV1, DESI2, PLD5, FLVCR1, CEP170, OR2G2, FSAF1, EPHX1, OR2T4, OR13G1, HHAT, SLC45A3, OR2W3, PPP1R12B, TRAF3IP3, ERO1B, TMEM183A, NEK2, SMYD2, ITPKB, PIGR, IL24, C1orf74, OR2M3, GALNT2, NUAK2, C1orf35, GUK1, GPATCH2, OPN3, INTS7, CR1L, REN, FAM89A, SIPA1L2, OR2T6, LEMD1, CHRM3, IPO9, MAP1LC3C, ARID4B, IBA57, GPR137B, OR2T33, CCSAP, ZP4, AHCTF1, CAPN2, PRELP, MIXL1, RD3, COQ8A

Column: 41467_2022_34523_MOESM11_ESM.xlsx-Recurrence_amp_genes_conf_90-2p21
Caption: by tumor type (Fig. 2c, d; Supplementary Figs. 4f, g and 5a–d; Supplementary Data **9**)  Dataset 9
Genes (38): PIGF, STPG4, COX7A2L, THADA, RHOQ, PPP1R21, PLEKHH2, FOXN2, CALM2, PPM1B, CAMKMT, KCNG3, SRBD1, CRIPT, ATP6V1E2, MTA3, ZFP36L2, MCFD2, HAAO, LRPPRC, PRKCE, SLC3A1, OXER1, SIX2, EPCAM, TTC7A, SIX3, MSH2, EML4, KCNK12, MSH6, FBXO11, SOCS5, ABCG8, DYNC2LI1, ABCG5, EPAS1, PREPL

Column: 41467_2022_34523_MOESM11_ESM.xlsx-Recurrence_amp_genes_conf_90-8q21_13
Caption: by tumor type (Fig. 2c, d; Supplementary Figs. 4f, g and 5a–d; Supplementary Data **9**)  Dataset 9
Genes (26): CA1, SNX16, SLC10A5, ZNF704, CA2, PMP2, IMPA1, IL7, CA3, CHMP4C, TPD52, HEY1, MRPS28, ZFAND1, RBIS, FABP5, FABP12, PAG1, CA13, STMN2, RALYL, E2F5, ZBTB10, FABP9, LRRCC1, FABP4

Column: 41467_2022_34523_MOESM11_ESM.xlsx-Recurrence_amp_genes_conf_90-20q13_33
Caption: by tumor type (Fig. 2c, d; Supplementary Figs. 4f, g and 5a–d; Supplementary Data **9**)  Dataset 9
Genes (118): CTCFL, KCNQ2, LIME1, STX16, ZNF512B, RIPOR3, GID8, RPS21, LSM14B, COL20A1, GNAS, CBLN4, MOCS3, PCK1, CASS4, PTPN1, PRELID3B, SS18L1, ATP9A, ZBP1, COL9A3, APCDD1L, NELFCD, FAM217B, MC3R, CABLES2, AURKA, RBM38, RGS19, BCAS1, RAB22A, C20orf204, ATP5F1E, CYP24A1, DOK5, UCKL1, CIMIP1, NFATC2, RTF2, CDH26, SYCP2, MIMS2, ZNF831, MRGBP, CSTF1, TSHZ2, RBBP8NL, TNFRSF6B, EDN3, SRMS, TFAP2C, ADNP, BHLHE23, ZFP64, CTSZ, BIRC7, GMEB2, DIDO1, OGFR, PMEPA1, DPM1, SLC17A9, FNDC11, DNAJC5, PHACTR3, MTG2, RTEL1, ZGPAT, NPBWR2, PPP1R3D, SALL4, PFDN4, FAM209B, STMN3, ABHD16B, PRPF6, PSMA7, LKAAEAR1, PCMTD2, BMP7, CDH4, LAMA5, KCNG1, BCAS4, YTHDF1, NPEPL1, TPD52L2, HRH3, GATA5, TUBB1, RAE1, PPDPF, FAM209A, TCFL5, ARFGAP1, OPRL1, SPO11, EEF1A2, ADRM1, ZBTB46, SLC2A4RG, NKAIN4, MYT1, PARD6B, TAF4, SOX18, OSBPL2, PTK6, NTSR1, SAMD10, TCEA2, ZNF217, SLCO4A1, HELZ2, GCNT7, CHRNA4, VAPB, ARFRP1

Column: 41467_2022_34523_MOESM11_ESM.xlsx-Recurrence_amp_genes_conf_90-7p12_1
Caption: by tumor type (Fig. 2c, d; Supplementary Figs. 4f, g and 5a–d; Supplementary Data **9**)  Dataset 9
Genes (8): DDC, ZPBP, SPMIP7, IKZF1, COBL, FIGNL1, GRB10, POM121L12

Column: 41467_2022_34523_MOESM11_ESM.xlsx-Recurrence_amp_genes_conf_90-18q21_31
Caption: by tumor type (Fig. 2c, d; Supplementary Figs. 4f, g and 5a–d; Supplementary Data **9**)  Dataset 9
Genes (79): CDH7, CCBE1, GRP, VPS4B, FECH, PTGR3, ADNP2, MBP, MC4R, TCF4, ATP8B1, KDSR, RTTN, SEC11C, SOCS6, NFATC1, CDH19, PHLPP1, SALL3, HMSD, TNFRSF11A, GALR1, SERPINB13, SERPINB8, ZCCHC2, SERPINB10, BCL2, FBXO15, SERPINB12, CPLX4, LMAN1, DOK6, PMAIP1, ONECUT2, CDH20, MALT1, SERPINB11, TXNL4A, PARD6G, TIMM21, HSBP1L1, TSHZ1, ZNF516, RAX, SERPINB4, SERPINB3, SMIM21, DSEL, SERPINB7, ZNF407, NEDD4L, PIGN, SERPINB2, RELCH, C18orf63, CTDP1, CNDP2, CBLN2, KCNG2, RBFA, CNDP1, TMX3, DIPK1C, ST8SIA3, SLC66A2, NARS1, ZNF532, CYB5A, NETO1, SERPINB5, CCDC102B, BOD1L2, ZNF236, TXNL1, CD226, ATP9B, ALPK2, WDR7, RNF152

Column: 41467_2022_34523_MOESM11_ESM.xlsx-Recurrence_amp_genes_conf_90-4p16_3
Caption: by tumor type (Fig. 2c, d; Supplementary Figs. 4f, g and 5a–d; Supplementary Data **9**)  Dataset 9
Genes (38): ZFYVE28, RNF212, SLC26A1, FGFRL1, NSD2, ATP5ME, POLN, MYL5, ZNF721, SPON2, GAK, PIGG, RNF4, PCGF3, DGKQ, NICOL1, SLBP, PDE6B, ASPNAT, HAUS3, ZNF718, IDUA, MAEA, ZNF732, TACC3, CPLX1, FAM53A, TMEM175, ZNF141, CTBP1, MXD4, NELFA, ZNF595, UVSSA, SLC49A3, FGFR3, LETM1, TMEM129

Column: 41467_2022_34523_MOESM11_ESM.xlsx-Recurrence_amp_genes_conf_90-17q25_1
Caption: by tumor type (Fig. 2c, d; Supplementary Figs. 4f, g and 5a–d; Supplementary Data **9**)  Dataset 9
Genes (222): C17orf58, GPS1, CSNK1D, CANT1, ATP5PD, ENGASE, PRKCA, CD300A, PSMD12, ABCA8, ARHGDIA, CDC42EP4, CDK3, CD300E, MGAT5B, DCXR, RAB37, KIF19, GGA3, CD300LF, WIPI1, ENPP7, ARSG, CCDC137, LRRC45, TSPAN10, ACTG1, AXIN2, NUP85, SECTM1, GCGR, JMJD6, NT5C, NHERF1, MXRA7, PDE6G, OTOP3, ST6GALNAC1, ABCA5, SLC25A10, SLC16A6, PCYT2, APOH, GRIN2C, FN3K, FDXR, ABCA9, SDK2, TTYH2, UNK, USH1G, CBX4, CD300LD, ASPSCR1, BIRC5, PRCD, EIF4A3, NPTX1, CACNG1, CASKIN2, MRPL12, SUMO2, PPP1R27, OXLD1, CHMP6, FN3KRP, TMEM235, MAP2K6, TEN1, SLC38A10, TIMP2, FASN, KCNJ2, RNF213, CCDC40, QRICH2, P4HB, TEPSIN, NOL11, KCNJ16, OTOP2, SLC16A3, HGS, RNF157, PITPNC1, TRIM65, CD300LB, DUS1L, TEX19, ST6GALNAC2, SOCS3, RHBDF2, CARD14, FADS6, CDR2L, CEP112, C1QTNF1, GAA, FSCN2, RAC3, NPB, MIF4GD, FOXK2, ABCA6, EXOC7, HEXD, TBCD, MAFG, TSEN54, MYADML2, LLGL2, EVPL, RBFOX3, BPTF, HID1, ITGB4, LGALS3BP, ALYREF, SLC26A11, UNC13D, SMIM5, NDUFAF8, TK1, UBALD2, SLC25A19, UTS2R, ENDOV, MTNAP1, AANAT, TMEM94, NOTUM, JPT1, COG1, BAIAP2, OGFOD3, MYO15B, RPL38, CYBC1, CYTH1, MRPL58, TMC8, VCF1, CPSF4L, METTL23, CD300C, RAB40B, FAAP100, HELZ, WBP2, IL40, CBX2, CD7, H3-3B, SYNGR2, TBC1D16, FAM20A, PRKAR1A, MRPL38, METRNL, AFMID, ARMC7, GPRC5C, RGS9, GNA13, RPTOR, PYCR1, SLC38A12, WDR45B, SIRT7, ERLN, DNAI2, UBE2O, SGSH, SLC16A5, KPNA2, RECQL5, SAP30BP, CYGB, GALR2, CCDC57, TMC6, PVALEF, NARF, RFNG, TNRC6C, GRB2, SRP68, GALK1, CBX8, PGS1, ARL16, LMTK1, CACNG4, ANAPC11, SOX9, SRSF2, USP36, BTBD17, MRPS7, BAHCC1, AMZ2, SEC14L1, SSTR2, GPR142, ZNF750, FOXJ1, FBF1, ACOX1, TRIM47, CACNG5, ABCA10, DNAH17, MCRIP1, SLC39A11, PRPSAP1, NAT9, MFSD11, NPLOC4, KCTD2, QTGAL, SPHK1, ZACN

Column: 41467_2022_34523_MOESM11_ESM.xlsx-Recurrence_del_genes_conf_90-4p11
Caption: by tumor type (Fig. 2c, d; Supplementary Figs. 4f, g and 5a–d; Supplementary Data **9**)  Dataset 9
Genes (30): OCIAD2, TXK, CNGA1, GABRA4, USP46, OCIAD1, LRRC66, FRYL, COX7B2, SPATA18, SLAIN2, ATP10D, GABRG1, NFXL1, ZAR1, SCFD2, GABRA2, SGCB, CORIN, SLC10A4, GABRB1, DCUN1D4, CWH43, FIP1L1, ERVMER34-1, LNX1, RASL11B, COMMD8, TEC, NIPAL1

Column: 41467_2022_34523_MOESM11_ESM.xlsx-Recurrence_del_genes_conf_90-14q11_2; 41467_2022_34523_MOESM11_ESM.xlsx-Breast_del_genes_conf_90-14q11_2; 41467_2022_34523_MOESM11_ESM.xlsx-Ovary_del_genes_conf_90-14q11_2
Caption: by tumor type (Fig. 2c, d; Supplementary Figs. 4f, g and 5a–d; Supplementary Data **9**)  Dataset 9
Genes (5): POTEM, OR11H12, OR11H2, POTEG, OR4Q3

Column: 41467_2022_34523_MOESM11_ESM.xlsx-Recurrence_del_genes_conf_90-11q12_1
Caption: by tumor type (Fig. 2c, d; Supplementary Figs. 4f, g and 5a–d; Supplementary Data **9**)  Dataset 9
Genes (14): OR8K3, OR5AR1, OR5AP2, OR5M8, OR8U1, OR5M10, OR5M1, OR8H1, OR5M3, OR8U3, OR5M11, OR5M9, OR8K1, OR8J1

Column: 41467_2022_34523_MOESM11_ESM.xlsx-Recurrence_del_genes_conf_90-2p25_1
Caption: by tumor type (Fig. 2c, d; Supplementary Figs. 4f, g and 5a–d; Supplementary Data **9**)  Dataset 9
Genes (42): CMPK2, ASAP2, RRM2, YWHAQ, TMEM18, PDIA6, SH3YL1, RNASEH1, CPSF3, RPS7, PXDN, ADI1, KCNF1, RSAD2, COLEC11, EIPR1, KIDINS220, ALKAL2, GRHL1, ODC1, ID2, TRAPPC12, FAM110C, TPO, HPCAL1, ALLC, SLC66A3, ACP1, ITGB1BP1, MBOAT2, CYS1, SNTG2, SOX11, TAF1B, NOL10, MYT1L, ATP6V1C2, IAH1, RNF144A, ADAM17, KLF11, CIMIP5

Column: 41467_2022_34523_MOESM11_ESM.xlsx-Recurrence_del_genes_conf_90-19q13_2
Caption: by tumor type (Fig. 2c, d; Supplementary Figs. 4f, g and 5a–d; Supplementary Data **9**)  Dataset 9
Genes (7): PSG11, PSG8, PSG7, PSG1, PSG3, PSG2, PSG6

Column: 41467_2022_34523_MOESM11_ESM.xlsx-Recurrence_del_genes_conf_90-1p36_13
Caption: by tumor type (Fig. 2c, d; Supplementary Figs. 4f, g and 5a–d; Supplementary Data **9**)  Dataset 9
Genes (901): KCNA3, MAN1A2, DCLRE1B, C1orf146, RSBN1, PRDM2, HCRTR1, SLC5A9, RPAP2, STPG1, AKR7A3, TIE1, CLSPN, MPL, PTPRU, TSLIG1, SH3GLB1, SYNC, FRRS1, XKR8, UQCRHL, SLC1A7, MUL1, MEAF6, SH2D5, EYA3, NDC1, PEX11B, PTGER3, GCLM, TACSTD2, B4GALT2, NDUFS5, NBPF3, ID3, ATP6V0B, KCNA2, OMA1, SRARP, IFI44, SH3BGRL3, SLC9A1, BEST4, PRAMEF14, ROR1, COL11A1, CEP85, SZRD1, MARCKSL1, MNMIP1, MAGI3, ARMH1, CELA2B, EFCAB14, AMPD1, ZNHIT6, TLCD4, PPIAL4D, PRAMEF5, PLA2G2D, EFHD2, GNG5, DENND2D, COA7, DNAJC6, SNIP1, ZNF683, NCDN, ARHGEF10L, PRAMEF4, DR1, UBR4, SERBP1, UBXN10, ZMYM6, SSX2IP, KCNA10, HPDL, MRPL37, IFI6, TM2D1, PODN, ACOT11, KHDRBS1, NASP, SLC6A9, PRAMEF20, GPHRA, GBP5, AMIGO1, KIAA0319L, CDC20, HSPB7, PINK1, YRDC, TAFA3, CYB5R5, MAGOH, DDI2, SHISAL2A, PHTF1, NFYC, SORT1, AGO3, PNRC2, AKR7A2, EPHB2, CTRC, EIF3I, TAF12, SFN, SZT2, TAS1R2, CD101, SLC25A24, AGMAT, BCL10, ZDHHC18, MED18, CHD1L, MAP3K6, TUT4, ADPRS, FOXE3, HSPG2, TMEM59, KDM4A, FGR, TYW3, FUBP1, NBPF10, TTC22, TXNIP, PKN2, CMPK1, PRAMEF13, PDIK1L, ZNF644, TSPAN1, GUCA2A, TRIM63, AK2, EBNA1BP2, EXO5, DYNLT4, DNTTIP2, GRIK3, PTPN22, CITED4, VANGL1, C1orf87, C1orf122, ORC1, TMEM167B, EMC1, TMEM125, CCDC17, EPS15, TRAPPC3, FAM151A, RPA2, RHCE, CAP1, YTHDF2, TTF2, LRRC40, IL23R, PRDX1, PADI1, NKAIN1, ST3GAL3, LRRC8D, AKR7L, AK4, CNN3, AHDC1, DNALI1, BEND5, CYP4X1, CCDC18, WDTC1, CDCP2, RAD54L, RCAN3, ARTN, PPIAL4G, EPHA8, CD164L2, PHGDH, EPB41, PADI2, PITHD1, AMY2B, C1QA, HJV, MKNK1, UQCRH, LUZP1, STK40, TSHB, LDLRAD2, RAB42, DHRS3, MIGA1, ZMYM1, SNRNP40, TMEM222, MROH7, RHD, C1QB, C8B, FBLIM1, SLC71A1, MAST2, LAPTM5, OVGP1, PIAS3, GFI1, PAX7, SLC35D1, GPSM2, MACF1, PLPP3, PRKACB, STIL, SMAP2, LRRC8B, PTAFR, OPRD1, LURAP1, GJA8, ALG6, IFNLR1, RPS6KA1, AUNIP, CTTNBP2NL, PLPPR4, SASS6, CIMAP3, F3, C1orf94, DMRTA2, CCDC30, GPBP1L1, DYNLT5, MACO1, CAPZB, UBXN11, PRAMEF18, SERINC2, MED8, DBT, GBP4, GDAP2, ZMYM4, UTP11, CD2, FABP3, JUN, GBP6, DMAP1, MRTO4, FAM167B, PADI3, PDE4DIP, LIN28A, ZRANB2, CFAP57, CSF3R, PUM1, KPNA6, CELA3A, STRIP1, CLCA4, ST7L, OLFM3, TMEM69, DENND2C, PRKAB2, TRIM45, ERICH3, ALDH4A1, DMRTB1, WLS, DMBX1, GPN2, C1orf52, THRAP3, KDF1, LRRIQ3, SLC16A1, CASQ2, LRRC42, SGIP1, GUCA2B, NBPF14, FHL3, GBP7, FMO5, PRAMEF8, USP48, GJB5, PADI4, CYP2J2, TINAGL1, COL16A1, FAM131C, CYP4A11, FBXO42, C1orf141, PSMA5, NUDT17, MFAP2, ANKRD34A, ADGRB2, TMEM39B, BSDC1, RLF, TGFBR3, FAF1, HTR1D, RPS8, SF3A3, PRAMEF1, SLC22A15, PTP4A2, CFAP107, HAO2, EPS8L3, FYB2, DNAJC16, IGSF21, KCNQ4, PTGFR, BTF3L4, BMP8A, POLR3C, CSF1, CDC42, RIMS3, SRRM1, SELENON, MANEAL, ARHGEF19, ZFP69B, FAM110D, KIF17, GPHRB, CACHD1, LYPLA2, MECR, AMY1A, ASB17, TMEM61, CDKN2C, PTCH2, EDN2, GPR3, IGSF3, AMY1C, TMEM35B, CLIC4, TMEM234, DAB1, PPP1R8, C1orf216, CZIB, CFAP144, ATXN7L2, GJA5, CELA2A, ALX3, LIX1L, GLIS1, NBPF1, ZCCHC17, BCAR3, CATSPER4, FNDC7, TMEM54, FOXJ3, MOV10, CHIA, PPT1, HIPK1, HMGN2, HMGCS2, CHI3L2, PADI6, LMO4, CDC14A, WARS2, ELOVL1, AADACL4, ACTL8, LRP8, NEXN, NBPF15, CAMK2N1, BTBD19, CRYZ, RABGGTB, ST6GALNAC5, CLCNKA, DPH5, ODF2L, AMY2A, NCMAP, PLA2G2F, ALPL, DNAJC8, DLGAP3, SLC6A17, SLC30A2, RIMKLA, TRNP1, HOOK1, DDAH1, PAQR7, PPIH, AP4B1, GSTM4, RPL11, CIMAP2, MYBPHL, PHC2, MCOLN3, TRNAU1AP, ACP6, TENT5B, FHAD1, CD160, FAM43B, TMCO2, SIKE1, AGO4, CDCA8, ZNF326, ARHGAP29, MCOLN2, TRIM62, PRAMEF15, HYI, WNT4, SMIM12, ALG14, ANKRD35, IL22RA1, RNF19B, MUTYH, DDOST, ELAPOR1, ADORA3, DIO1, NSUN4, PRAMEF10, GPX7, DNAI4, GJB4, TMEM200B, SLC44A5, VTCN1, SDHB, OSBPL9, RTCA, CD53, CSMD2, DPYD, ANGPTL3, GBP1, PLK3, ZBTB17, MAB21L3, SVBP, DEPDC1, RBM8A, NUDC, SFPQ, PROK1, RHOC, S1PR1, TTC39A, POU3F1, IPO13, PARS2, LDLRAP1, DRAM2, CAPZA1, RAP1A, STMN1, PALMD, LRRC7, HNRNPR, ATP1A1, CEPT1, MTFR1L, PRAMEF2, PRAMEF12, FAM76A, LCK, KLHDC7A, USP33, AKIRIN1, MOB3C, MTF1, EVA1B, EIF2B3, ATPAF1, TSPAN2, AIRIM, BTBD8, CD58, STX12, ZBTB40, TTC4, YARS1, OLFML3, SYDE2, BCL2L15, ZZZ3, RHBDL2, HS2ST1, NBL1, KAZN, RWDD3, TBX15, DOCK7, PAFAH2, L1TD1, RNF186, PTPRF, HECTD3, HENMT1, PPIAL4F, DHDDS, PABPC4, INSL5, CROCC, ZNF593, PLPPR5, PPIAL4E, ZNF697, PDE4B, IFI44L, KANK4, PLA2G2E, TOE1, IFT25, PDPN, GMEB1, PRMT6, WNT2B, SESN2, CLCC1, ADGRL2, SYCP1, ABCD3, MSH4, GJB3, EPHX4, NECAP2, COL24A1, HDAC1, VAV3, ASAP3, IL12RB2, GNL2, NBPF4, ZNF362, KDM1A, ADAM30, NR0B2, PDZK1IP1, EXTL2, SSBP3, NIPAL3, PRAMEF6, BRDT, KNCN, AADACL3, PIK3R3, TXLNA, RPE65, ZNF684, UROD, SLC66A1, USP1, PPM1J, PTBP2, PLA2G5, SNX7, ATP5IF1, KTI12, EEIG2, HTR6, MYOM3, C1QC, ZNF436, IFFO2, ZYG11A, TCEANC2, C1orf185, PRAMEF19, ZC3H12A, NHLH2, NRAS, INPP5B, KIF2C, CLCA1, LEPROT, TRIM33, DIRAS3, SDC3, GSTM2, SRGAP2B, BCL9, BCAS2, PGM1, SRSF11, LDLRAD1, TMED5, LRRC41, MTF2, SLC44A3, EVI5, GJA9, GADD45A, KLF17, GPR88, TESK2, CTPS1, PRAMEF9, KYAT3, CELSR2, RUMY2, NOTCH2, NBPF11, DNAI3, TENT5C, RNPC3, GNAI3, TRMT13, CDC7, DPH2, RBBP4, LRRC39, PATJ, ZBTB8B, NTNG1, NGF, OTUD3, TMEM82, GPATCH3, PRAMEF17, IQCC, FUCA1, COL8A2, PRAMEF7, FNBP1L, EFCAB7, GBP3, CPLANE2, THEMIS2, CSDE1, CTBS, AGL, TMEM53, KCND3, PEF1, LEPR, TEX38, SLFNL1, WDR3, FAAH, CDA, HSD3B1, RSPO1, GJA4, LRIG2, USP24, POLR3GL, TMEM51, GPR61, ZFP69, MICOS10-NBL1, ITGB3BP, ATG4C, PPCS, KCNC4, EPHA2, RAP1GAP, SLC16A4, PIGV, PCSK9, WDR77, ERMAP, WDR47, CNKSR1, FOXD3, ZMYND12, SLC30A7, FPGT-TNNI3K, CRYBG2, HSD3B2, TTLL7, RRAGC, TNNI3K, PRAMEF11, NFIA, MIER1, DCDC2B, SRSF10, LHX8, TMEM50A, ZFYVE9, ZNF691, SPATA6, BARHL2, RAB3B, PRPF38B, NRDC, PPIAL4A, CLCA2, CCDC163, LSM10, YIPF1, PDZK1, SCMH1, ST6GALNAC3, TAF13, C1orf50, STXBP3, MYSM1, RNF11, CPT2, LRRC38, MATN1, MRPS15, HPCAL4, PLA2G2A, S100PBP, AHCYL1, SYF2, NHSL3, TXNDC12, MMACHC, RCC1, DHCR24, SYTL1, ELAVL4, ATP13A2, SMPDL3B, ZYG11B, ATP5PB, ADGRL4, ECHDC2, POMGNT1, SEC22B, MFSD2A, GBP2, PIGK, RUNX3, NBPF6, CYP4A22, GALE, RBM15, CFAP276, TEKT2, RNF115, CYP4B1, E2F2, SAMD13, TFAP2E, PPIAL4C, TAL1, SLC35A3, RPF1, UBL4B, MAP7D1, FCN3, ANKRD13C, GRHL3, CASP9, SLC25A34, C1orf210, ZBTB8A, RBMXL1, RUMY4, TLCD4-RWDD3, INKA2, LRIF1, AGO1, CLCNKB, COL9A2, PSRC1, HFM1, AKR1A1, FOXD2, CLDN19, HMGB4, CCDC24, NT5C1A, EPHA10, VCAM1, ZMPSTE24, BMP8B, SCP2, C1orf162, RSRP1, PRAMEF22, MAN1C1, HP1BP3, RNF220, RCC2, LRRC8C, CYP4Z1, SPOCD1, HPCA, SYT6, CCN1, PSMB2, ACADM, DNASE2B, CNR2, PTGFRN, PLEKHM2, ZSWIM5, ZSCAN20, CCDC28B, EIF4G3, KLHL27, FNDC5, CC2D1B, ABCA4, PPIE, TMCO4, GNG12, ITGA10, ERI3, MYCL, PRPF38A, GSTM5, CELA3B, DNAJB4, ARID1A, SPEN, ELOA, SLC2A1, GTF2B, HIVEP3, FGGY, BSND, NBPF9, AKNAD1, WASF2, RPL5, PHACTR4, GIPC2, CD52, HEYL, AMPD2, REG4, ECE1, OXCT2, NEGR1, EXTL1, AK5, TSSK3, GSTM3, AMY1B, GNAT2, SPATA21, DIPK1A, MICOS10, SRSF4, SYPL2, PLA2G2C, UBE2U, C8A, VWA5B1, TRIT1, CTH, LAMTOR5, P3H1, YBX1, HMGCL, PRKAA2, GSTM1, HNRNPCL1, LPAR3, TCEA3, MYCBP, GLMN, OSCP1, JAK1, RAVER2, DDX20, SPAG17, CYB561D1, AGBL4, FPGT

Column: 41467_2022_34523_MOESM11_ESM.xlsx-Recurrence_del_genes_conf_90-22q11_21; 41467_2022_34523_MOESM11_ESM.xlsx-Ovary_del_genes_conf_90-22q11_21
Caption: by tumor type (Fig. 2c, d; Supplementary Figs. 4f, g and 5a–d; Supplementary Data **9**)  Dataset 9
Genes (9): DGCR2, TUBA8, PRODH, GSC2, USP18, DGCR6, TSSK2, ESS2, PEX26

Column: 41467_2022_34523_MOESM11_ESM.xlsx-Recurrence_del_genes_conf_90-20q11_21; 41467_2022_34523_MOESM11_ESM.xlsx-Ovary_del_genes_conf_90-20q11_21
Caption: by tumor type (Fig. 2c, d; Supplementary Figs. 4f, g and 5a–d; Supplementary Data **9**)  Dataset 9
Genes (10): DEFB124, REM1, DEFB116, MCTS2, HM13, DEFB121, DEFB119, DEFB115, DEFB123, DEFB118

Column: 41467_2022_34523_MOESM11_ESM.xlsx-Recurrence_del_genes_conf_90-19q13_42
Caption: by tumor type (Fig. 2c, d; Supplementary Figs. 4f, g and 5a–d; Supplementary Data **9**)  Dataset 9
Genes (5): LILRB3, LILRB5, RPS9, LILRA6, TSEN34

Column: 41467_2022_34523_MOESM11_ESM.xlsx-Recurrence_del_genes_conf_90-2q37_3
Caption: by tumor type (Fig. 2c, d; Supplementary Figs. 4f, g and 5a–d; Supplementary Data **9**)  Dataset 9
Genes (135): OR6B2, DAW1, NEU2, USP40, THAP4, RHBDD1, SCLY, GAL3ST2, CCL20, COPS9, NDUFA10, PPP1R7, TRPM8, DTYMK, PTMA, DGKD, DUSP28, CAPN10, NUCLEOLIN, ESPNL, PASK, NYAP2, ASB1, TEX44, CAB39, ALPP, PRLH, UGT1A4, ANO7, TIGD1, AQP12B, UGT1A1, RAB17, BOK, DIS3L2, CHRND, UGT1A7, HJURP, SP140, IFT54, AGFG1, PRR21, HTR2B, CHRNG, COL6A3, NMUR1, UGT1A9, COPS8, D2HGDH, SPHKAP, NPPC, PDCD1, TM4SF20, EFHD1, PRSS56, AGAP1, UGT1A10, ITM2C, DRC11, OR6B3, NEU4, MAB21L4, UGT1A8, ALPG, ANKMY1, UGT1A6, UBE2F, PER2, ARMC9, RBM44, LRRFIP1, SNORC, SP140L, SERPINE2, ILKAP, SP110, ACKR3, STK25, NGEF, KCNJ13, CUL3, ATG16L1, PSMD1, ECEL1, DOCK10, COPS7B, IRS1, PDE6D, UGT1A5, GPR55, SNED1, FBXO36, INPP5D, SH3BP4, GPR35, ING5, B3GNT7, COL4A3, PID1, HES6, SLC19A3, C2orf72, HDLBP, RNPEPL1, ASB18, KLHL30, GPC1, DNER, MTERF4, ALPI, ARL4C, MFF, COL4A4, SP100, SPP2, UGT1A3, AGXT, SAG, MLPH, FARP2, SLC16A14, AQP12A, RAMP1, TRIP12, ATG4B, OTOS, GBX2, KIF1A, SPATA3, EIF4E2, MRPL44, HDAC4, GIGYF2, TWIST2, FAM124B

Column: 41467_2022_34523_MOESM11_ESM.xlsx-Recurrence_del_genes_conf_90-6p11_2; 41467_2022_34523_MOESM11_ESM.xlsx-Ovary_del_genes_conf_90-6p11_2
Caption: by tumor type (Fig. 2c, d; Supplementary Figs. 4f, g and 5a–d; Supplementary Data **9**)  Dataset 9
Genes (8): BEND6, KIAA1586, BAG2, PRIM2, DST, KHDRBS2, ZNF451, RAB23

Column: 41467_2022_34523_MOESM11_ESM.xlsx-Recurrence_del_genes_conf_90-3p24_3
Caption: by tumor type (Fig. 2c, d; Supplementary Figs. 4f, g and 5a–d; Supplementary Data **9**)  Dataset 9
Genes (127): LMCD1, XPC, TOP2B, FGD5, CIDEC, CCDC174, MKRN2, TADA3, LSM3, NR1D2, EDEM1, TMEM43, STT3B, SH3BP5, CNTN4, BRK1, CRELD1, PRRT3, SRGAP3, HACL1, OGG1, VGLL4, THRB, TGFBR2, ARPC4, SLC6A11, METTL6, PP2D1, GALNT15, MRPS25, WNT7A, NUP210, TMEM40, TBC1D5, TSEN2, OXSM, BHLHE40, TIMP4, IL17RE, SEC13, IRAK2, EAF1, CAND2, JAGN1, PPARG, NEK10, CHCHD4, SSUH2, MTMR14, KCNH8, EOMES, HRH1, RPL32, IL17RC, SUMF1, SLC6A6, NR2C2, DAZL, GRM7, AZI2, FBLN2, ZCWPW2, LRRN1, PLCL2, FAM194C, CAMK1, TRNT1, RAF1, COLQ, CAPN7, BTD, SGO1, RFTN1, EMC3, ATG7, CRBN, KAT2B, CPNE9, ZNF860, ANKRD28, FANCD2, ATP2B2, TTLL3, HDAC11, OXNAD1, EFHB, GRIP2, CNTN6, TAMM41, RARB, ITPR1, GADL1, NKIRAS1, FANCD2OS, SATB1, CMC1, TATDN2, VHL, OSBPL10, RAB5A, DPH3, ARL8B, NGLY1, RPUSD3, LRRC3B, RBSN, SLC6A1, SETD5, ARPC4-TTLL3, RPL15, RBMS3, ZNF385D, UBE2E2, SLC4A7, SYN2, IQSEC1, BRPF1, UBE2E1, CHL1, RAD18, OXTR, CAV3, IL5RA, LHFPL4, GHRL, SETMAR, THUMPD3

Column: 41467_2022_34523_MOESM11_ESM.xlsx-Recurrence_del_genes_conf_90-18q21_2; 41467_2022_34523_MOESM11_ESM.xlsx-Ovary_del_genes_conf_90-18q21_2
Caption: by tumor type (Fig. 2c, d; Supplementary Figs. 4f, g and 5a–d; Supplementary Data **9**)  Dataset 9
Genes (17): RAB27B, SMAD4, ME2, DYNAP, CCDC68, MRO, TXNL1, MBD2, BOD1L2, WDR7, POLI, C18orf54, STARD6, DCC, TCF4, ELAC1, MEX3C

Column: 41467_2022_34523_MOESM11_ESM.xlsx-Recurrence_del_genes_conf_90-6q21
Caption: by tumor type (Fig. 2c, d; Supplementary Figs. 4f, g and 5a–d; Supplementary Data **9**)  Dataset 9
Genes (67): ZUP1, DDO, GPR6, FYN, MARCKS, HDAC2, METTL24, GOPC, WASF1, NR2E1, VGLL2, SMPD2, FAM162B, TSPYL4, RFX6, KPNA5, RFPL4B, GPRC6A, FOXO3, CALHM6, SLC35F1, NUS1, CCN6, CALHM5, HS3ST5, CALHM4, REV3L, MAN1A1, TRAF3IP2, CDK19, FAM184A, AFG1L, CDC40, SLC16A10, FAM229B, SLC22A16, MICAL1, ZBTB24, AMD1, FIG4, LAMA4, GTF3C6, RPF2, SESN1, NT5DC1, DSE, RWDD1, ASF1A, FRK, PPIL6, RSPH4A, CD164, SLC60A2, AK9, PLN, TUBE1, ROS1, MCM9, CEP57L1, TSPYL1, DCBLD1, SNX3, CEP85L, TRAPPC3L, ARMC2, OSTM1, COL10A1

Column: 41467_2022_34523_MOESM11_ESM.xlsx-Recurrence_del_genes_conf_90-22q13_33; 41467_2022_34523_MOESM11_ESM.xlsx-Breast_del_genes_conf_90-22q13_32
Caption: by tumor type (Fig. 2c, d; Supplementary Figs. 4f, g and 5a–d; Supplementary Data **9**)  Dataset 9
Genes (67): TRABD, MOV10L1, ZBED4, MLC1, CHKB, NUP50, TAFA5, GRAMD4, RIBC2, IL17REL, BRD1, CRELD2, KIAA0930, PANX2, FBLN1, PHF21B, SAMM50, CIMAP1B, KLHDC7B, DENND6B, PRR5, ATXN10, PLXNB2, ADM2, SMC1B, NCAPH2, PKDREJ, CDPF1, PNPLA5, SCO2, SIRAL2, CERK, ARHGAP8, MAPK11, MIOX, PPARA, MAPK12, TRMU, PIM3, PNPLA3, RABL2B, TTC38, ARSA, PRR5-ARHGAP8, ACR, PARVG, PPP6R2, CELSR1, HDAC10, MAPK8IP2, SYCE3, UPK3A, WNT7B, SHANK3, PARVB, SULT4A1, TYMP, SHISAL1, ALG12, TUBGCP6, SELENOO, LMF2, TBC1D22A, SBF1, RTL6, GTSE1, CPT1B

Column: 41467_2022_34523_MOESM11_ESM.xlsx-Recurrence_del_genes_conf_90-12q24_33
Caption: by tumor type (Fig. 2c, d; Supplementary Figs. 4f, g and 5a–d; Supplementary Data **9**)  Dataset 9
Genes (105): ZNF26, VPS37B, RIMBP2, TMEM132D, ZNF664, EIF2B1, GLT1D1, ORAI1, ABCB9, FZD10, CHFR, PITPNM2, MLXIP, SBNO1, MPHOSPH9, CCDC62, AACS, ULK1, IL31, RILPL2, HCAR1, KMT5A, DENR, LRRC43, TCTN2, SNRNP35, ZNF140, ANKLE2, VPS33A, OGFOD2, ZNF10, DDX51, RSRC2, PSMD9, DDX55, BRI3BP, TMEM132B, ZNF84, MMP17, TMEM120B, FBRSL1, ACADS, POLE, COQ5, SPPL3, MORN3, HPD, UBC, ADGRD1, SETD1B, GALNT9, RFLNA, POP5, RNF34, CFAP251, SFSWAP, HCAR2, CDK2AP1, RNF10, HNF1A, OASL, CABP1, DYNLL1, CAMKK2, SCARB1, EP400, CLIP1, TMEM132C, ZNF268, ZNF605, HIP1R, P2RX7, ANAPC5, PGAM5, SLC15A4, UNC119B, RILPL1, HCAR3, ATP6V0A2, C12orf43, NCOR2, ARL6IP4, GOLGA3, STX2, CCDC92, B3GNT4, TMED2, DIABLO, DNAH10, ZCCHC8, PIWIL1, PUS1, RHOF, KDM2B, MLEC, MTRFR, RAN, NOC4L, PXMP2, DHX37, BCL7A, P2RX4, KNTC1, P2RX2, GTF2H3
